Paper: PMC12492590
Source: Rummagene, which extracts columns of genes from supplementary tables. Genes are given as human symbols even where the study used another organism, and not in the table's order.

Column: 11658_2025_Article_787.nxml-Table_2-Gene_Homo_sapiens
Genes (6): ADAM15 ENG CDH17 L1CAM CDH5 CDH6
